Paper: PMC8950923
Source: Rummagene, which extracts columns of genes from supplementary tables. Genes are given as human symbols even where the study used another organism, and not in the table's order.

Column: materials-15-02161.nxml--Gene
Caption: The main molecular and biological functions of the identified proteins are shown in **Table 2**  The main roles of the differentially expressed proteins in D-GCF with respect to H-GCFUp-regulated proteinsA2MSERPINB1SERPINA3HPHPXIGHG1IGHG2IGHA1IGHV3-74GAPDH (*,§)CALREIF4G3TMEM201SPTLC3Down-regulated proteinsKRT13 (*)KRT14KRT16KRT19 (*)KRT1KRT4 (*)KRT76KRT6AENO1 (#,*)GCC3SERPINA1
Genes (22): A2M, C3, CALR, EIF4G3, ENO1, GAPDH, GC, HP, HPX, KRT1, KRT13, KRT14, KRT16, KRT19, KRT4, KRT6A, KRT76, SERPINA1, SERPINA3, SERPINB1, SPTLC3, TMEM201

Column: materials-15-02161.nxml--Prot_Abbr
Genes (17): A2M, C3, CALR, EIF4G3, GC, HP, HPX, KRT1, KRT14, KRT16, KRT6A, KRT76, SERPINA1, SERPINA3, SERPINB1, SPTLC3, TMEM201
